Paper: PMC6988691
Gene lists read by software from the paper's tables and supplementary files (Rummagene). Names were converted to human gene symbols, whatever the organism studied; row order is not kept.

Column: ECAM2020-1875980.nxml--Name
Caption: we selected out 9 hub genes over the mean of degree and betweenness (Table **3**)  Hub gene by screeningIL-6VEGFAEGFRCASP3ESR1CCND1PPARGNOS3AHR
Genes (9): AHR, CASP3, CCND1, EGFR, ESR1, IL6, NOS3, PPARG, VEGFA
